Source: Rummagene, which extracts columns of genes from supplementary tables. Genes are given as human symbols even where the study used another organism, and not in the table's order.

Genes (9): ATP5PF F10 F11 F12 F2 F3 F5 F7 F8
Column: sensors-19-02970.nxml--Features
Caption: configuration of the proposed CNN model for feature extraction is presented Table 3, while **Table 4**  Selected fundus and OCT features from healthy and ME subjectsCase 1OCTF2F3F4F5F6F7F8FundusF10F11F12F13F14F15F16

Paper: PMC6651513
